Paper: PMC8343533
Source: Rummagene, which extracts columns of genes from supplementary tables. Genes are given as human symbols even where the study used another organism, and not in the table's order.

Column: fphar-12-707335.nxml--Gene_symbol
Caption: of 7 DEGs associated with PI3K pathway, 4 were downregulated, and 3 were upregulated (**Table 4**)  Mutually regulated differentially expressed genes (DEGs) associated with PI3K pathway following 16 μM treatment of MS13 in DU 145 and PC-3 cells at 24 hFold-changeHSP90B1IRS1ITGA3ITGA6LAMA3PGFPPP2CB
Genes (7): IRS1, ITGA6, ITGA3, PGF, PPP2CB, LAMA3, HSP90B1
